Paper: PMC5335697
Gene lists read by software from the paper's tables and supplementary files (Rummagene). Names were converted to human gene symbols, whatever the organism studied; row order is not kept.

Column: 13045_2017_434_MOESM1_ESM.docx-0-Case_D483
Genes (21): SNED1 ZNF407 MEF2B OTUD5 AMER3 UCMA KCNG1 TAP1 NKX3-2 POU4F2 KRAS SON MAPK4 STEAP4 ATP2A3 CREBBP LCOR EVX1 FAM167A ADAMTS17 TPI1

Column: 13045_2017_434_MOESM1_ESM.docx-1-Case_D727
Genes (34): OR13F1 GSTA5 MSR1 NLRP5 SPATA16 PPP1R3B ABCA12 COL5A2 SLC5A8 BCO1 GABPB1 KRTAP1-3 CEP164 PABPC1 MTNR1A DCDC2 NEXMIF MUC17 ALPK3 BBOX1 WDFY3 ANO6 ADORA2B FZR1 RYR1 DENND4A CACNA1I NT5C2 NPHP1 MUC21 MAPK8 KRTAP1-1 FREM1 ME1
